Source: Rummagene, which extracts columns of genes from supplementary tables. Genes are given as human symbols even where the study used another organism, and not in the table's order.

Genes (6): GAPDH SOX9 CHST4 CD24 CCL20 CXCL1
Column: mmc1.doc-0-Gene_symbol
Caption: Multimedia Component 1

Genes (57): CLDN10 CYP2C19 ITGBL1 DPT C7 GABRP CHST4 CD24 EEF1A2 LPL GPX7 STMN2 CXCL1 CHST9 PLCXD3 OGN COL15A1 MT1M FITM1 NTS FZD7 AQP1 THBS2 EPCAM COL1A2 EFEMP1 CCL19 FNDC1 BICC1 AKR1B10 FABP4 FAM169A KRT23 RCAN2 PODXL FAM3B GEM CCL20 NEXN CRYAB CH25H GAL3ST4 DHRS2 CTHRC1 LUM GABRB3 MMP7 TMEM200A SOX9 CXCL6 ESRRG RERGL SHISA3 GNMT EGR2 CHI3L1 CCDC80
Column: mmc1.doc-1-Gene
Caption: Multimedia Component 1

Paper: PMC8579024
